Paper: PMC11390993
Source: Rummagene, which extracts columns of genes from supplementary tables. Genes are given as human symbols even where the study used another organism, and not in the table's order.

Column: 41598_2024_72204_MOESM6_ESM.csv--Unnamed_5
Genes (329): ACP3, ACTA2, ACTG2, ADAM12, AFP, ALDH1A1, ALPP, ANPEP, APLN, APOA1, ARID1A, ASB9, ASPN, ATP1A3, AXL, BATF3, BMP4, BMPER, BSG, C1QA, C1S, CALB1, CALR, CCL19, CCL2, CCL4, CCL5, CCL7, CCL8, CCR7, CD14, CD163, CD164, CD19, CD1C, CD200, CD207, CD34, CD38, CD3E, CD4, CD40, CD44, CD48, CD68, CD69, CD7, CD70, CD74, CD79A, CD79B, CD82, CD83, CD8A, CD9, CDH1, CDH11, CDH15, CDH2, CDH5, CDKN1A, CEACAM6, CHGB, CKS1B, CLDN5, CLEC9A, COL11A1, COL1A1, COL3A1, COL6A2, COL7A1, COL8A1, COMP, COX4I2, CP, CSPG4, CTHRC1, CTLA4, CTNNB1, CXCL12, CXCL16, CXCL2, CXCL9, CXCR3, CXCR6, CYP27A1, DAZL, DCAF4L1, DCN, DCT, DCX, DDR2, DEFB1, DLK2, DLL4, DMC1, DPEP1, DPPA3, DST, EDNRB, EGR4, ELF5, ENG, EOMES, EPCAM, EPHB2, EPX, ETV1, FABP2, FABP4, FAM162A, FAP, FGB, FGFR2, FIBIN, FN1, FOXA2, FOXP3, FZD5, FZD8, GATA2, GATA3, GATA5, GFAP, GFI1, GFRA3, GNG13, GRN, GULP1, GZMB, GZMH, GZMK, H2AZ1, HAND1, HAVCR2, HBA1, HBB, HBD, HBZ, HES6, HES7, HLA-DPA1, HLA-DRA, HLA-G, HOXA9, HOXD13, HP, ICAM1, ID4, IDO1, IGFBP5, IGH, IKZF1, IL3RA, IL6, IL7R, INS, IRF1, IRF4, IRF8, IRX3, ISL1, ITGA1, ITGA5, ITGA6, ITGAE, KCNJ8, KIT, KLF5, KLK2, KLK3, KLRF1, KRT1, KRT10, KRT14, KRT15, KRT17, KRT18, KRT19, KRT4, KRT5, KRT8, L1CAM, LAG3, LAMB1, LAMP1, LGALS1, LGR5, LILRA4, LIMCH1, LRP5, LTF, LUM, LYPD1, LYZ, MAF, MAL, MARCO, MCAM, MEIS2, MGAT4C, MIF, MITF, MKI67, MLANA, MME, MMP2, MMP7, MMP9, MRC1, MRTFA, MS4A1, MSGN1, MT2A, MTF2, MUC5AC, MUC6, MYB, MYH11, MYL9, MZB1, NANOG, NANOS3, NCAM1, NCOR2, NES, NEU1, NEU2, NEUROD1, NEUROG3, NEXN, NFATC1, NGFR, NOTCH3, NR2F1, NR4A1, NR6A1, NREP, NT5E, OLFM4, ONECUT1, PAPPA2, PAX3, PAX6, PDCD1, PDGFA, PDGFRA, PDGFRB, PDLIM3, PI16, PIGR, PLAUR, PLPPR3, POSTN, POU2F3, POU4F1, POU4F2, POU5F1, PPP1R1C, PRDM1, PRKCA, PROM1, PROX1, PTGDR2, PTH1R, PTPRC, RGS5, RORC, RSPO3, RUNX1, RUNX3, S100A4, S100P, SATB2, SCGB1A1, SELE, SELL, SERPINA1, SGPP1, SHH, SI, SIGLEC1, SIGLEC6, SIX1, SLC17A6, SLC4A10, SNAI2, SOX2, SOX9, SPON2, SPP1, SRF, ST6GALNAC4, STAT1, STMN1, STRA8, TAGLN, TBX15, TBX6, TCF21, TCL1A, TEAD4, TEX101, TEX15, TFF1, TFF2, TFF3, TG, TGFBI, THBS2, THY1, TIGIT, TMPRSS2, TNFRSF8, TNNT2, TOP2A, TP63, TTR, TUBA1B, UTF1, VEGFA, WNT5A, WT1, XBP1, YAP1, ZBTB16, ZIC1, ZIC2, ZNF667
